Paper: PMC5272857
Gene lists read by software from the paper's tables and supplementary files (Rummagene). Names were converted to human gene symbols, whatever the organism studied; row order is not kept.

Column: v1.xml-Table_1-Gene
Genes (12): BMP2 CXCR4 NANOG ACTB CXCL5 CCL5 IL6 MMP11 CXCL1 CSF2 NFKB1 CSF3
